Paper: PMC10318110
Gene lists read by software from the paper's tables and supplementary files (Rummagene). Names were converted to human gene symbols, whatever the organism studied; row order is not kept.

Column: fimmu-14-1202825.pdf-5-A_1_00
Genes (14): WT1, DLC1, GSTK1, TP53, RIF1, FLT3, ZNF133, ZFHX4, IDH2, DNMT3A, NPM1, ATP10B, RUNX1, ELF4
